Paper: PMC7896301
Gene lists read by software from the paper's tables and supplementary files (Rummagene). Names were converted to human gene symbols, whatever the organism studied; row order is not kept.

Column: pnas.2010632118.sd01.xlsx-Wet-Dry-Unnamed_10
Genes (10): TCOF1 ITGA7 MASTL SYNE2 WLS IRF9 CRPPA SERPINC1 GLIS3 CCDC66

Column: pnas.2010632118.sd01.xlsx-IDs-IDs
Genes (605): PADI6 PPEF1 RBBP6 SLC25A24 KMT5A SNAPC4 FLT3 ARPC3 CACNA2D2 A4GNT ABCA1 KIF26B VIRMA CCT7 KDM4A KIF1B ALCAM ZNF346 LHX8 NAV2 GPC4 CYC1 CELSR3 SSBP4 PPP1R37 RBPJ MMP24 ARHGAP1 MSTO1 JKAMP BAIAP3 TGDS TTC4 MRPL44 KDM5B SRP54 IFT54 WAC LAMP1 MADD PECAM1 EDC4 SPOP IGF2BP1 HADHA AKAP8L CDH1 TRIM68 IARS1 PYGL NRBF2 TAOK3 ZMYM3 TXNIP ZCRB1 PPA1 CDYL ACTR3 ADIPOR2 KLHL13 POLA1 RPL17-C18orf32 PRKCE DNAH12 TBX6 SP3 ATP8B1 POLE2 SYCP2 SLC16A6 ARRB1 SOS1 ZC3H15 HACE1 SWAP70 TUBA4A CNTN2 PAK1 CSNK2A1 PCBP4 IFT122 GPBP1 TBC1D23 KIF5A ALOXE3 ESPL1 MAST3 GRK6 ARHGAP5 C5AR1 VPS53 PAN3 MARK2 ADAMTSL1 API5 MICAL3 STRN3 MMUT DHRS11 BSN EIF6 SRPK2 PCBP1 USP46 FOXRED1 GTF2IRD1 DMPK GSPT1 CA11 PHTF2 ADAMTS12 ZNF217 BTBD3 DHX34 MDN1 DDX6 MGAT5B FMO1 NEK9 TRAPPC10 TENT4B CLIP2 C17orf75 STK31 CDK12 CSAD ABR PDIA3 SCAF8 SEC24D CNN1 TNFRSF21 NAE1 VPS33A MGAT1 KCNQ5 FRYL ACLY NUP107 HECTD4 STAB2 FCSK ZYG11A AAR2 TYR SLC38A6 GTF3C1 GRID2IP EPB41 SLC46A1 RNF2 SMG1 OSBPL8 HMGB3 CDK5RAP3 RYR3 COL7A1 STAG2 PPP6C FMNL3 RB1 EPS15L1 XPO7 KANSL2 FDFT1 EIF3K SETD3 BRD8 EXOSC10 RXFP1 PWWP3A RPSA RPF1 SH2D2A LONP1 VPS35L EMC2 ARMC5 PTK2B SESN1 ZRANB1 ZBTB17 DEPDC5 MYL9 SULF1 ANKRD42 PURG PRKAB2 ETV5 CCDC177 PCMT1 ARHGAP24 SPEN XPR1 MAP3K5 RPS6KA4 POMT2 VPS51 CCZ1 FANCI KIF5B CLTC MSH6 SEPTIN11 VIL1 SIN3A RELB TUBB SEPTIN7 UNC13D MYO1C ATP6V1A KPNA6 BMPER GPHN SEMA3D PTPRF RAP1GDS1 SVOPL PEX16 OXA1L CALM3 AFDN DDX17 PDS5B INPP5B JAZF1 RBM10 CCNI SLC26A7 CD47 ZNF3 PDIA4 PSME4 MYO6 GTF3C2 MYH8 EML2 DENND4C PPP2R2C PPP1CB CLASP1 SLC7A11 SBNO1 MGAT4A HSP90AB1 RPTOR CLASP2 TOX2 CCDC81 CDK4 VAV1 PSMA3 SALL1 ORC3 WSB2 CLINT1 TRIP12 HSD17B4 HIBCH RPS6 ASCC1 R3HDM2 RPL7 ST3GAL4 NCOR1 SLC27A1 UBE4B RNF41 HERC4 DIP2B DGKD PANK3 LIG4 PDIA6 GALNT6 PBX1 ZC3H12C PSMA6 AKT3 MTOR MTMR3 EXOSC9 ANGPTL6 BCAM FPGT-TNNI3K UBE2J1 ABCC8 SMOX SALL4 GAB2 DENND5B TSR1 NPAS1 SNX14 ITGA8 NRDC SLC9D1 PGD CEP250 ALDH4A1 PLRG1 KIAA2013 USP32 TTC1 ATG3 CARD11 AGO2 COG7 ARRDC2 SNX27 SMARCA4 IPCEF1 ARFIP2 PRPSAP1 STARD3 VPS13D GPR161 COL5A1 ZMPSTE24 UGGT1 FXR1 TRPS1 HARS1 GATB PDE10A ST13 ACSM5 APBA1 SF3B1 IARS2 HDAC5 UBA1 DCAF1 PACS2 MATN2 PHF8 FAF2 SREBF1 MYOF SYNPO2 HSD17B13 SCN2A MTX2 SLC12A5 PTGIS PARP1 NUCB2 ARF4 ECPAS USP12 SLC16A11 PLA1A NGEF YTHDF2 SPRYD3 PIK3C2A SPTAN1 TMF1 AHSG ANKIB1 CCDC190 SMCHD1 ANO6 DOCK8 ANAPC1 LARP1 PCMTD1 FGFR4 SIPA1L1 SBF2 PIF1 SLC1A5 MAN1A1 ATL2 C8A EFR3B POLA2 RPS7 ANKRD6 JAG2 MAP4K2 GRM5 EXOC3 FDPS CACNA1D POF1B KBTBD7 LRRTM2 RPS11 IDH2 PLXNB2 CMTR1 KDM5C UNK PTPRS CADM4 ESRRG TMEM87B PIP4K2C NPR1 SRPX TLE2 CHD1 RBM42 WWC1 DLG5 TBC1D30 BCCIP TENT5A FBXL19 ZFYVE26 RPS6KA1 NOSTRIN STXBP1 E2F4 GALNT11 NARS1 XPO1 DOCK5 ZWILCH ZC3H13 PPME1 SLC38A5 ADCY2 COPB1 ARHGEF25 SCAP ARRB2 SEC31A BAG5 SAMM50 KDM5A OBI1 PUS7 KDM2B BAZ2A SPAG6 PLEKHG1 DOP1A SP4 ATP2B1 MRS2 MAPK9 RNPC3 CMIP URB2 TCERG1 POMGNT1 B4GALNT2 ITCH KCTD3 KRT8 HSPA4 FGFR2 NUMB SAFB STIP1 ZNF507 REPS1 ADRB3 DNAH8 AP2A2 SCAI ACHE INSR SEC14L1 SYN1 SMC2 LLGL2 AXDND1 TES DCUN1D5 DNAH10 ATP2B2 HUWE1 LIMK1 SYNRG KCNK10 TRIM54 TANC2 LMO7 TMEM131L PSMC1 DEF8 SPPL3 AFP GALNT10 PTCH2 TRNT1 DAAM1 BTBD7 COL11A1 ACE2 ARHGAP44 B3GAT3 CHPT1 BSDC1 ALDH1L2 RAC1 SIN3B SLC30A5 ATP1A3 USP28 ATP5F1A BRMS1 NAA35 ATXN3 TXLNA ARIH2 DYNC1I2 FBXO6 TMEM39B SLC43A2 EIF3L MAU2 SH3GL1 BCOR MRI1 ADAM9 PI4KB WDR48 MPDZ NSA2 RAB3GAP2 LMCD1 ATP5F1B SNX5 MGAT3 RUVBL2 RTF1 REXO5 MYH7B MTM1 MRC2 HTT RYR2 ACAD9 TBCE UPF1 IFT52 RBBP5 RIC1 NEK4 MED23 GPR107 GCN1 TPR ACTN2 AQR NUP93 DAGLB NPRL2 LRRC4 CNOT6 EIF2B3 DDX42 PPIG C2CD5 CHRDL2 SLC75A1 CPSF7 ABCC9 RREB1 HINFP PFKFB3 KDM8 FTSJ1 SETD2 TNK2 MIER1 CAMK2A USP11 SGK3 MAP2K3 KLHL3 SF1 DDX23 MTMR11 PLS3 CNGA1 JAKMIP2 ZC3HC1 NUP210L MTSS2 RHOT1 YWHAH TAF5L OXSR1 TRIM37 REN CLP1 TRRAP MTMR12 AMD1 ZNF236 KDM3B AOC3 THAP4 LENG8 RPL5 CLCN6 KDM2A PRKX SLCO3A1

Column: pnas.2010632118.sd01.xlsx-IDs-Unnamed_1
Genes (609): ABCC9 TSR1 SMOX NOSTRIN CNGA1 DEPDC5 CCT7 KIAA2013 RHOT1 FLT3 DOCK8 YWHAH ARHGAP44 DDX17 ADAMTSL1 EPS15L1 ATP5F1B STXBP1 ZNF236 FTSJ1 UNK INPP5B ACSM5 SNX14 AAR2 TMEM87B SPAG6 SLC27A1 RPL7A MRS2 CA11 PECAM1 SMCHD1 GTF3C2 SEMA3D CMTR1 REN CEP250 PLEKHG1 ARMC5 NAV2 IDH2 BAIAP3 SF1 ACTR3 FBXL19 TNK2 AGO2 PTK2B RBBP6 MGAT1 EIF3L SNX5 HADHA LIG4 STK31 DAGLB MTSS2 ATP1A3 PANK3 ATL2 SMG1 KBTBD7 DHX34 MAP2K3 RPF1 SNX27 MICAL3 CNN1 ATXN3 SLCO3A1 MADD SPOP ZCRB1 PSMA3 ARRB1 RAB3GAP2 RIC1 GATB VIRMA PHTF2 POF1B FDPS MTOR FCSK PLA1A ACE2 LENG8 TRAPPC10 TANC2 CHRDL2 PRKX ETV5 ABCA1 PPME1 ZWILCH VPS53 PSMC1 VAV1 MIER1 TBX6 MPDZ CMIP PADI6 ARRB2 GPR107 TOX2 RPS7 HERC4 SVOPL KDM2B GCN1 DDX6 GPHN SLC46A1 CAMK2A ATP5F1A TRNT1 XPO1 FOXRED1 PAN3 SAFB PSMA6 SYNRG YTHDF2 AFP RYR3 XPO7 DYNC1I2 SLC12A5 ALCAM OSBPL8 NUMB CELSR3 PYGL TYR INSR TPR KLHL13 CDK5RAP3 SLC30A5 ANAPC1 STRN3 USP32 PFKFB3 KLHL3 SCN2A ARHGAP24 SYNPO2 NUP93 SALL1 SLC16A11 PURG HIBCH BRD8 OBI1 SGK3 MSH6 PPP1CB DOCK5 BTBD7 PRKCE DNAH10 ST3GAL4 VPS35L SEPTIN7 PARP1 ANGPTL6 ADIPOR2 RBBP5 CD47 DEF8 VIL1 TRPS1 LHX8 ZRANB1 GALNT11 CCDC190 SPPL3 KDM8 CACNA1D ESPL1 TRIM37 RPS6KA4 PAK1 ALDH4A1 NUP107 NSA2 CNOT6 SBNO1 SCAI PLS3 KCNQ5 EIF2B3 KIF5B KCNK10 DIP2B TAOK3 IFT122 STAB2 TCERG1 TRIM68 PDIA6 FGFR2 PPEF1 PTCH2 RAP1GDS1 TBC1D23 SNAPC4 STAG2 HSD17B4 TTC4 ARHGEF25 RTF1 GTF2IRD1 VPS13D RUVBL2 NARS1 PTPRS RNF2 GRM5 FPGT-TNNI3K REPS1 PPP1R37 CLINT1 CYC1 DCAF1 TENT5A STARD3 SSBP4 SIN3B ZC3H13 SMARCA4 THAP4 MYOF KDM5B URB2 KPNA6 TTC1 XPR1 MAP4K2 SLC26A7 BCAM LONP1 NPAS1 MTX2 TUBA4A PBX1 AKAP8L PTPRF ACHE ARPC3 EIF3K MAPK9 SCAP SP4 LMO7 MAP3K5 PDIA4 COL11A1 LMCD1 PLRG1 TXNIP PCMT1 ALOXE3 ARFIP2 POLE2 FBXO6 OXA1L SBF2 USP11 BMPER SREBF1 SALL4 CHPT1 CARD11 CLTC PSME4 BAG5 PPIG CNTN2 ANO6 UPF1 SPEN SRPK2 DAAM1 SIN3A KDM3B RNF41 B3GAT3 MAST3 ASCC1 CACNA2D2 PCBP4 TENT4B GSPT1 AMD1 RAC1 IPCEF1 NUCB2 GALNT10 SPRYD3 IFT52 ESRRG HSP90AB1 USP12 ST13 JAZF1 BSN ZC3H15 CADM4 VPS33A EDC4 SLC1A5 MYO1C FAF2 SRPX RPL7 AQR DGKD RPS6 KIF1B AKT3 FXR1 CCDC177 TAF5L RPS11 SULF1 SEC14L1 MGAT4A PEX16 ATP8B1 GAB2 FMO1 SLC9D1 ZNF507 SF3B1 MMUT COG7 EMC2 SH2D2A TBC1D30 TES ZMPSTE24 SIPA1L1 PCMTD1 SOS1 CDK4 GPC4 TGDS EXOSC9 CCNI NRBF2 SYN1 SLC38A6 SP3 MED23 TNXB E2F4 API5 GALNT6 TLE2 USP28 PPP6C SETD2 ARF4 CLP1 DNAH8 WAC TRIM54 LRRTM2 WWC1 DMPK C2CD5 PRPSAP1 DENND5B ATP2B2 ZYG11A HACE1 PIF1 SYCP2 KRT8 COL7A1 GRK6 ABR HINFP SESN1 DOP1A PIK3C2A DNAH12 ZC3HC1 HDAC5 LARP1 POLA2 PCBP1 ALDH1L2 RXFP1 PLXNB2 HMGB3 MDN1 BCCIP KMT5A A4GNT ARHGAP5 PRKAB2 RB1 HMOX2 ACLY CLASP2 ANKRD6 PPP2R2C NPR1 CPSF7 PWWP3A PPA1 SLC7A11 KCTD3 C5AR1 CALM3 NUP210L ACTN2 DDX42 SWAP70 NAA35 MTM1 MYH8 UBA1 APBA1 BAZ2A KDM4A PDS5B DHRS11 CSNK2A1 SRP54 SH3GL1 RPL17-C18orf32 ZBTB17 EXOSC10 C8A ZMYM3 CCDC81 RBM42 SAMM50 DDX23 MARK2 NGEF CCZ1 ZC3H12C SLC16A6 RBPJ ITGA8 KIF5A IFT54 SLC38A5 AXDND1 TRRAP JAKMIP2 MTMR11 STIP1 MTMR3 TXLNA CLCN6 ATG3 UBE4B SLC25A24 ZFYVE26 TMF1 IARS2 COPB1 RYR2 EPB41 MRPL44 TRIP12 ACAD9 CHD1 BSDC1 ITCH MGAT3 ANKRD42 NPRL2 ADRB3 RNPC3 HUWE1 ARIH2 MATN2 PIP4K2C ZNF217 UGGT1 IARS1 JKAMP RPSA HSD17B13 LAMP1 ATP6V1A TBCE RPS6KA1 GTF3C1 SLC75A1 NEK9 SLC43A2 MYO6 KDM5A R3HDM2 ECPAS CDYL CDK12 WSB2 REXO5 SEPTIN11 NAE1 LLGL2 HSPA4 ADAMTS12 ADAM9 MRI1 SETD3 FMNL3 NEK4 GPR161 MYL9 NCOR1 KDM2A C17orf75 PDIA3 AFDN EIF6 PACS2 PGD ATP2B1 HTT MAN1A1 GPBP1 MTMR12 ZNF3 MGAT5B PTGIS PHF8 TMEM131L KIF26B POMT2 EFR3B SCAF8 HARS1 RPL5 RELB TNFRSF21 ORC3 LRRC4 MYH7B DCUN1D5 PI4KB IGF2BP1 BTBD3 UBE2J1 FGFR4 KDM5C ABCC8 JAG2 CLASP1 MARVELD2 TUBB SPTAN1 NRDC SMC2 CDH1 POMGNT1 RPTOR HECTD4 DENND4C CLIP2 CSAD AHSG PUS7 ZNF346 RREB1 NOMO1 USP46 ADCY2 MMP24 KANSL2 FDFT1 MSTO1 B4GALNT2 ARRDC2 BRMS1 DLG5 BCOR EML2 POLA1 EXOC3 ARHGAP1 PDE10A LIMK1 TMEM39B GRID2IP FANCI WDR48 ANKIB1 UNC13D FRYL VPS51 AOC3 COL5A1 SEC24D MAU2 SEC31A AP2A2 RBM10 OXSR1

Column: pnas.2010632118.sd01.xlsx-IDs-Unnamed_4
Genes (738): TTC8 CCNI SCN2A SECISBP2 ANO6 NUCB2 HECTD4 CFAP70 CEMIP2 LMO7 YME1L1 HSPA4 CROCC RPS6KA1 CPSF7 BTBD7 BAIAP2L2 ZNF217 IL4R ADAMTS12 VIRMA SMCHD1 SLC46A1 HMGB3 PIK3R2 ACSM5 RPL7 AP3D1 AAR2 CLASP2 COASY NECAB3 DGKA EXD1 UBXN2A TCOF1 AP1B1 LTN1 ITGAL DNAH17 FNBP1 CTC1 SKA3 IGF2BP1 EIF2B4 SGK3 SETD2 ZCRB1 EMC2 TBC1D17 PPP6C PPA1 VPS33A IL6ST DNAJC1 CPNE6 ANKRD6 SPPL3 PAN3 SLC45A4 DBF4 HTT KIF1B ZC3H7A SNX27 CEP250 KDM2B PDS5B ATXN3 UBA1 UNC45A SCAI PLS3 DNAH10 ARIH2 PDIA3 E2F4 NCOA6 NUP153 TPCN2 ATP2B2 SALL1 DLST MMUT SMC2 MAU2 KLHL13 SIPA1L1 TGFBI MYO6 PPP2R3C GLB1L MED23 LAMP1 SPOP NUP107 EXOSC10 ADGRL4 SMARCC1 CPT1B DUSP19 SLC61A1 TUBB RNF25 HMGXB3 ARRDC2 SMARCA4 TUBGCP5 SEPTIN7 IFT122 TRIP13 ECHDC1 CCDC57 IFIT2 LRRCC1 TNIP1 UGGT1 HACE1 BTBD3 ARID4A SLC4A5 AMPD3 KDM3B SPATA6L RELB DDX6 RANBP3 ARHGAP1 MATN2 HINFP MDM2 SEC14L1 MED1 WWC1 ZYG11A PI4KB MRC2 DHRS11 MNMIP1 ABTB1 ALOXE3 ADIPOR2 PSMA6 FGFR2 PPL MGAT4A BBS7 GSDMD NUP93 DNM2 PWWP3A SYNPO2 INPP5D DIP2B SNX5 RFWD3 NPAS1 RAB3GAP2 WDR62 SCAF8 FANCA TPR RARG BAIAP3 SLC36A3 DOP1A RGS22 PTPN14 AXDND1 TAOK3 CEP290 CACNB1 ACAA1 SOS1 AQR SEC31A USO1 EDC4 GAB2 KRT10 MISP GTPBP4 G2E3 SHCBP1 CDK12 DAAM1 XPO1 TRNT1 SEZ6L GTF3C2 GPC4 BRAT1 VIL1 TKT CLN3 USP32 USP28 STRN3 SAMM50 PIF1 CHD1 OXSR1 BDH2 REV3L PRKX SVOPL OSTF1 LRRC4 STAM2 PIP4K2C GRIPAP1 LLGL2 EPS15L1 USP12 JAKMIP2 MYO1C KIAA0586 ABL2 COL7A1 TUBA4A KDM5B TGIF1 TBC1D30 STXBP5 ZBTB17 RNF10 HSD17B13 DDX42 IARS2 MTM1 USP46 SREBF1 AFAP1 SCAP RPTOR CHL1 WDR17 DGUOK STAB2 ADAM9 PPEF1 SPAG6 ST6GALNAC6 CLASP1 RUVBL2 ZC3H8 HADHA EXOSC9 PTPRJ C19orf47 NPRL2 SMARCA1 URB1 ATG3 ACLY LONP1 NCAPG2 DENND2A TES COPB1 MTMR11 CCZ1 RAC1 PGAP1 MSH6 SMG1 MADD KDM4C GALNT11 TARS1 TGDS SMTN PMFBP1 TRIM37 TLE2 HAUS6 MYO18B ERBIN TM7SF2 INPP5K PHLPP1 RILPL1 TCF3 VPS51 ACAD9 ALDH1L2 TOX2 BAZ2A POLA1 MROH9 MYOF BPTF STX1B NAA35 PTK2B CTNNAL1 CARD11 ZNF3 POLE2 SULF1 DHX37 OSBPL10 KIF26B SLC9D1 SIGIRR UBASH3A ZNF248 TUT7 FAP NCOR1 IL10RA BSDC1 ZWILCH STX1A KDM4A TRPS1 PARP1 ANKRD42 WDR38 EDNRB SBF2 DPF3 SHD TXLNA MECOM WDR54 TSR1 GSPT1 STOML2 NUP133 BCOR NARS1 EIF5B SLC26A7 UTP4 MATCAP2 ANKIB1 RBBP5 NEK2 DHX57 TAF5L PLXNB3 PLRG1 ZC3H12C ADAMTSL1 NLRP3 GYS2 STK31 WDR48 RASSF6 POLR1E PHIP SLC16A6 COG7 DOCK5 JAK3 PEX16 BAHCC1 IDH2 DNA2 PNPLA6 ADH4 KCTD3 ACTN2 MRI1 PLEKHM2 MSTO1 TMEM87B ADCY2 TRANK1 VPS53 SHQ1 PCBP4 LIMK1 EIF3L SLC75A1 MRPL44 MAST3 FBLN2 MYH8 TROAP VPS13D PM20D1 GRM5 NOSTRIN NEK9 ARMC5 HTR4 OSBPL8 BEND7 PATJ FLT3 SYNRG ATP6V1A USP14 RRBP1 PRKCE SIN3B ECPAS DMPK DCUN1D5 ALDH3A1 BMPER R3HDM2 RYR3 RPL17-C18orf32 LENG8 SCUBE1 CCT7 EPN3 STAG2 FBXO6 STARD3 SEC24D SCARB1 ANLN ATP5F1A GTF2IRD1 ZNF106 AKT3 PYGL PSMA3 FMO1 TMEM39B CMTR1 SYNE2 SPEN SV2C DOCK11 SRPX YTHDF2 SLC30A5 BAG5 TCP11L1 PRODH2 UBE4B NUMB RAI1 RBM42 WSB1 NARF CDK5RAP3 PCOLCE RB1 MPDZ PALM HSD17B4 ABCC8 LRRIQ1 CSNK2A1 CEP170B GPS1 KIAA0319L ABCA1 ZNF451 ATP5F1B VPS35L TTC1 DCAF1 CYP4A11 RYR2 ADAM8 RPS6KA4 CALD1 ZNF507 PELP1 EML2 URB2 ATP8B4 HMBOX1 MNT GK5 NPR1 ZC3H13 MTMR3 AFP DDX49 NAE1 SLC6A7 ESRRG PDE4DIP MBTD1 CNTNAP1 B3GAT3 IPCEF1 STXBP1 ATP2B4 PKMYT1 AKAP6 CHRDL2 CDH1 C3 NRDC UNC13D TRAPPC10 NGDN PRKD2 PURG AFDN DENND4C PLA2G7 BNC1 CEP83 SPOCK2 ORC3 PFKFB3 EPB41 CILP CADM4 BCO2 ADGRF3 FMNL3 GCN1 ARHGAP24 SBNO1 CENPN ARL10 QARS1 RMP64 TBCE HNRNPLL SPAM1 WAC VPS33B LINGO4 FGFR4 CD244 TMEM131L WIPF3 SLC25A24 TMEM161A TRPM6 WDR76 COL5A3 GPBP1 ADNP2 KIFC2 CALM3 CNOT6 PIK3C2A GPHN FBXO9 PRKAB2 SF1 KDM5A CTSW RTF1 HDAC5 PTPN6 STAG3 STMND1 NES MRS2 NUP85 ATP8B1 RARA TNFRSF21 ARRB1 EML3 TCERG1 ARHGEF25 SLC38A6 PXYLP1 NUP210L RPSA ATP1A3 PUS7 PCID2 UPB1 SUCO SLC43A2 EIF3K SALL4 SDCCAG8 SESN1 ZMYM1 ZC3H11A PCMTD1 PSME4 SNX14 ABCB6 PAK1 ITCH SPTAN1 PLEKHN1 HUWE1 KPNA6 FXR1 MAP3K5 TRIP12 BOD1L1 PHACTR2 ATG4B NEK4 LHX8 RNMT RPUSD3 XPNPEP2 STX2 DGKD XPO7 CACNA1G LYAR ESPL1 RBPJ ATP2B1 KIF5B TTC4 PFAS DEF8 WSB2 GRID2IP IQSEC2 TMF1 DNAH12 GDPD1 ITGA8 DEPDC5 EYA1 CC2D1A RXFP1 RTKN RFC1 SCN11A HDAC7 FPGT-TNNI3K RABL6 TENT4B ZNF236 DAP3 SULT2B1 RRP8 ABCC9 MICAL3 CAMK2A ANAPC1 KMT5A IFT52 NCOR2 INSR CLCN6 UBE2J1 ATOSA ADAM33 SPDL1 SSBP4 CLTC TRRAP ADGRG6 FRYL HGSNAT ACTR3 KANSL2 GATB POLA2 PI4KA EFCAB14 SPTLC1 ST3GAL4 DENND5B KCNQ5 STK36 KDM8 RPS11 TPRKB SLC1A2 CAMTA2 APBA1 BRMS1 PHF8 RAP1GDS1 PGD HERC4 NEU1 CDH17 CDC14A MYH7B UTP15 TBX6 INPP5B SLC60A2 RNPC3 EIF4G1 GRAMD1C DDR1 HADH RHOT1 CA11 SWAP70 PHTF2 PRPSAP1 ZC3HC1 POMGNT1 BRWD1 CCDC154 DLAT GPR161 PIH1D1 IARS1 F7 PCBP1 B2M FANCI B4GALNT2 SPRYD3 C2CD5 EFR3B FAS C17orf75 DNAH8 PCMT1 ARHGAP5 IFT54 SSTR2 BCCIP CEP68 KCNU1 MTOR CACNA2D2 NUB1 RIC1 SYNJ1 SHROOM4 LRRC9 SLC3A2 NCOA4 ABCC3 TYR BRD8 KCP MDH1B OGG1 CTSF MAPK9 PGLYRP2 CLIP2 PDIA4 RBM6

Column: pnas.2010632118.sd01.xlsx-IDs-Unnamed_5
Genes (742): RARA CTSW LRRIQ1 HAUS6 SESN1 PHTF2 SPOP TTC4 VPS33A ATP6V1A ATP5F1A PDE4DIP TPRKB STXBP5 SNX14 GALNT11 AFAP1 BOD1L1 SEPTIN7 DNAH10 CALM3 WIPF3 MATN2 RPS6KA4 MTMR11 PSMA3 SMCHD1 HTT LYAR MRS2 HGSNAT ATG3 PDIA4 LMO7 DHX37 DPF3 ACTR3 TSR1 DHX57 NCAPG2 NCOA4 SIPA1L1 RBM42 CALD1 TENT4B YTHDF2 NPR1 ANKRD6 ACLY SIN3B RPTOR SPATA6L MYO1C TBC1D17 KDM4A FGFR4 RBBP5 UBXN2A KIAA0319L DCAF1 PIF1 TNFRSF21 IFT122 TES MTMR3 CCDC57 ZC3H7A IL4R ADAMTSL1 SALL1 RB1 ESRRG HECTD4 CCNI EIF4G1 SLC9D1 PDIA3 PHACTR2 TBX6 NUB1 RTF1 BSDC1 CA11 TNXB ATXN3 ARHGAP24 BAZ2A SBF2 LIMK1 DOP1A DOCK5 CLN3 CDH17 ADGRF3 MGAT4A MYO18B CEP68 FMNL3 TMEM39B TARS1 DLST RARG PFKFB3 RIC1 CPT1B TUT7 GLB1L GSDMD FGFR2 SLC60A2 STMND1 PCMTD1 USO1 WDR38 TCP11L1 LRRC4 GRID2IP SNX27 MYO6 SV2C HMGB3 DEPDC5 EDNRB KPNA6 POMGNT1 SVOPL WSB2 PRKCE HMBOX1 CDK12 GTF3C2 DNAH12 OSBPL10 TCERG1 SLC3A2 TLE2 CHD1 HERC4 PRKX PRKAB2 PEX16 ANKIB1 NEU1 SECISBP2 KIF26B SMC2 SLC26A7 EPN3 ATP2B1 STOML2 SSBP4 TKT AMPD3 PPL HSPA4 OSBPL8 CLASP1 CHRDL2 SPRYD3 RAB3GAP2 DCUN1D5 CNTNAP1 ADIPOR2 COG7 ESPL1 LHX8 KMT5A CLTC IL6ST DMPK VPS35L AFDN RRP8 SCN11A BTBD3 E2F4 NEK9 RBPJ RRBP1 BBS7 UTP15 PHF8 LINGO4 STAG3 ZNF106 ATP1A3 NUP210L HINFP WWC1 ADAM8 BEND7 AP3D1 RPSA GPC4 DNA2 GYS2 NCOA6 ADH4 MBTD1 BRD8 CYP4A11 XPO7 DDX42 ARMC5 PAK1 PCMT1 C19orf47 SPAG6 CMTR1 PLEKHM2 IGF2BP1 PMFBP1 SEC31A EIF3K PATJ IDH2 PWWP3A PPP6C TYR RABL6 BDH2 PTPN14 TCF3 KIFC2 DENND4C PSMA6 PLEKHN1 TXLNA IFT52 CEP290 SCAI SLC46A1 PELP1 RTKN ANKRD42 KDM8 EIF5B FAS UTP4 MDH1B STK36 FANCA DDR1 NCOR1 PURG CLCN6 PXYLP1 CAMK2A NUP85 PHIP RNF10 GRAMD1C KDM4C EML3 OSTF1 PCOLCE SHQ1 CILP NUCB2 DGKA SAMM50 KLHL13 RPL17-C18orf32 NES ZBTB17 RNMT ARRDC2 USP46 MTM1 NUP107 NPAS1 COASY PIP4K2C MAST3 HADHA RMP64 BRAT1 COL7A1 SKA3 FPGT-TNNI3K CEP170B F7 IPCEF1 ADCY2 HSD17B13 CPNE6 CSNK2A1 UPB1 CTSF HACE1 SEZ6L NPRL2 ARL10 GRIPAP1 SEC14L1 EFR3B NUMB ATP2B4 FRYL ST6GALNAC6 JAKMIP2 ZNF217 SERPINF2 SREBF1 B4GALNT2 PRKD2 BRMS1 ZMYM1 ADAM9 SCUBE1 PRPSAP1 ZNF507 ABCC9 NAA35 DGKD STX2 SCN2A RILPL1 TROAP ABCC3 IARS1 HUWE1 RELB PNPLA6 NRDC RFC1 HNRNPLL SMARCC1 ZWILCH XPO1 RUVBL2 ARID4A TMEM161A OGG1 SRPX GCN1 WDR54 TUBGCP5 ALDH3A1 HMGXB3 CTNNAL1 DEF8 SLC16A6 TTC1 NCOR2 ADGRL4 PPEF1 BRWD1 STARD3 GATB EXOSC10 ARIH2 KIF1B SLC1A2 TCOF1 REV3L INPP5B TRPS1 ORC3 SULF1 PSME4 UBA1 SPPL3 UGGT1 KCTD3 MECOM CCDC154 CROCC VPS53 DUSP19 NGDN ALDH1L2 ZCRB1 RAI1 IFT54 SEC24D FBLN2 MYH7B MTOR RPS6KA1 TOX2 INPP5K RFWD3 EDC4 SALL4 MED23 TRPM6 DHRS11 PFAS KDM5B MAPK9 PIH1D1 DNAH8 DAAM1 URB1 CNOT6 CCZ1 ACTN2 ARHGEF25 BMPER CARD11 SMG1 STAB2 INPP5D GPR161 MED1 NEK2 NUP153 ABL2 TTC8 ZC3HC1 GPHN G2E3 ZNF248 EPB41 NUP93 AP1B1 TUBA4A TMF1 DDX6 DGUOK FANCI MSH6 WSB1 AXDND1 SHD SLC45A4 NEK4 BCCIP CEMIP2 CDC14A MICAL3 RYR3 FLT3 STXBP1 USP28 AKT3 TGIF1 SPAM1 MYOF UBE4B ABTB1 ITCH PKMYT1 HMOX2 MAU2 NLRP3 KIAA0586 ARRB1 HDAC5 EXOSC9 SCAP CD244 LTN1 AAR2 GAB2 MNMIP1 PGLYRP2 DIP2B ARHGAP1 STX1B YME1L1 RPS11 JAK3 ABCA1 PTPN6 WDR76 PLXNB3 SUCO UBE2J1 RHOT1 PTK2B ALOXE3 STX1A FXR1 EXD1 C2CD5 POLA1 MSTO1 CAMTA2 RNF25 C17orf75 SSTR2 SMARCA1 DDX49 SLC61A1 PCBP4 CFAP70 RGL2 PARP1 RGS22 EIF3L ECHDC1 SF1 ATG4B ACAA1 SPOCK2 IQSEC2 NECAB3 SYNJ1 ZC3H8 TRAPPC10 CC2D1A MPDZ TGFBI ACSM5 TGDS SLC30A5 ABCC8 FAP SPEN MDM2 AQR LLGL2 ZC3H12C NOMO1 PUS7 BNC1 KANSL2 ZYG11A ANO6 HSD17B4 SDCCAG8 STRN3 EML2 MARVELD2 APBA1 DENND2A OXSR1 NOSTRIN SIGIRR DBF4 MMUT SCARB1 HTR4 ATP8B4 SBNO1 TRIM37 ITGA8 VIRMA IFIT2 SWAP70 PALM SLC4A5 ZC3H13 TPCN2 TAF5L PGAP1 EYA1 TRIP13 PDS5B ZNF236 BAIAP3 DENND5B EMC2 WDR17 CDH1 CACNB1 INSR LRRC9 RAC1 ARHGAP5 TPR NARF NAE1 ATP2B2 VIL1 SMARCA4 BAIAP2L2 MYH8 EFCAB14 WDR48 PIK3C2A SLC6A7 SYNRG RPL7 SULT2B1 PI4KA POLE2 TRIP12 ACAD9 FBXO6 SHCBP1 SYNE2 ZC3H11A USP32 BAG5 C3 SLC43A2 POLR1E RYR2 EPS15L1 PCID2 VPS33B GRM5 CPSF7 IARS2 COPB1 TRANK1 PTPRJ GPBP1 TBC1D30 LAMP1 DLAT ST3GAL4 ERBIN STAG2 ZNF451 SETD2 TMEM131L SYNPO2 UNC13D CENPN UNC45A PPA1 B3GAT3 TM7SF2 KCNU1 ADAM33 NUP133 PI4KB TRNT1 SOS1 PGD TRRAP COL5A3 MNT PHLPP1 SMTN TNIP1 ANLN MISP VPS13D GDPD1 GTPBP4 LENG8 PLRG1 CTC1 CEP83 PYGL RNPC3 CLASP2 ATP8B1 PLA2G7 GTF2IRD1 SPDL1 LRRCC1 ATP5F1B KIF5B DNAJC1 RASSF6 SCAF8 ATOSA USP14 GPS1 FNBP1 ZNF3 SLC38A6 WDR62 AFP DOCK11 TBCE GSPT1 PIK3R2 MROH9 LONP1 ANAPC1 ADAMTS12 BPTF KDM5A BCOR PPP2R3C KCNQ5 RAP1GDS1 DNM2 KDM3B PAN3 ADGRG6 CACNA1G AKAP6 PLS3 NARS1 FMO1 B2M HADH EIF2B4 USP12 SLC36A3 MAP3K5 HDAC7 RBM6 SPTAN1 ADNP2 MRI1 CEP250 R3HDM2 FBXO9 KRT10 PRODH2 VPS51 DNAH17 GK5 URB2 PM20D1 XPNPEP2 CACNA2D2 BTBD7 SGK3 TUBB CADM4 KDM2B POLA2 STAM2 MATCAP2 CCT7 ABCB6 MADD TAOK3 BAHCC1 MRPL44 CLIP2 RANBP3 SLC75A1 KCP RPUSD3 SLC25A24 TMEM87B CHL1 STK31 SHROOM4 ITGAL PCBP1 RXFP1 WAC DAP3 ECPAS SNX5 IL10RA UBASH3A SPTLC1 BCO2 CDK5RAP3

Column: pnas.2010632118.sd01.xlsx-GenAge_Selection-GenAge_Selection; pnas.2010632118.sd01.xlsx-GenAge_Selection-Unnamed_1
Genes (27): TCF3 NCOR2 ZMPSTE24 NCOR1 HTT TRRAP ARHGAP1 PCMT1 PARP1 STRN3 RBBP6 MED1 SIN3A INSR MPDZ SMARCA1 MAP3K5 RB1 MTOR MYOF POLA1 FAS PTK2B PI4KB MDM2 MAPK9 TRIP12

Column: pnas.2010632118.sd01.xlsx-GenAge_Selection-Unnamed_2; pnas.2010632118.sd01.xlsx-GenAge_Selection-Unnamed_3
Genes (21): CDK4 NEK4 TPR ACLY SMARCA4 KDM4A FXR1 KDM5B CSNK2A1 TXNIP RUVBL2 SPOP CTNNAL1 MAP2K3 RB1 LIMK1 SREBF1 SMG1 SIN3B GRK6 PIK3C2A
